Paper: PMC10091464
Gene lists read by software from the paper's tables and supplementary files (Rummagene). Names were converted to human gene symbols, whatever the organism studied; row order is not kept.

Column: DataSheet_1.docx-2-Unnamed_0
Caption: were male patients, a representative age distribution with a median of 59 (26) ( **Table S1**)  Click here for additional data file
Genes (39): ALK, AMER1, APC, ARID1A, ARID2, ATM, ATR, AXIN2, BRAF, BRCA2, CHD4, CREBBP, CTNNB1, EPHA3, ERBB3, ERBB4, FAT1, FLT4, GNAS, GRIN2A, KMT2A, KMT2B, KRAS, LRP1B, MTOR, NF1, NOTCH1, PIK3CA, PIK3R1, PKHD1, POLE, PREX2, PTEN, RNF43, ROS1, SMAD4, SMARCA4, TGFBR2, TP53
